Source: Rummagene, which extracts columns of genes from supplementary tables. Genes are given as human symbols even where the study used another organism, and not in the table's order.

Genes (21): COL6A1, UCP2, CD68, LEP, PPARGC1A, ANGPT2, TGFB1, MRC1, ANGPT1, VEGFB, CIDEA, TP53, COL4A1, LEPR, TIMP3, MSR1, HIF1A, ATG12, MGLL, COL1A1, CDKN2A
Column: ijms-22-10541.nxml--Unnamed_0
Caption: versus Ob subjects. Relative expression levels and fold changes between groups are reported in **Table 3**  Significant results of differential gene expression analysis in SAT and VAT from Ob-NAFLD vs. Ob groupsTissue DepotSATCD68MRC1MSR1VEGFBANGPT1P16LEPLEPRPGC1ATGFB1UCP2COL1A1COL4A1COL6A1TIMP3VATHIF1AANGPT2P53MGLLATG12CIDEA

Paper: PMC8509058
